Paper: PMC5299608
Gene lists read by software from the paper's tables and supplementary files (Rummagene). Names were converted to human gene symbols, whatever the organism studied; row order is not kept.

Column: srep42074.nxml--Symbol
Caption: changed (FDR <0.05) in tumours with MEN2A-like mutations compared to tumours with MEN2B-like mutations (**Table 2**)  Comparison of gene expression in samples with MEN2A-like and MEN2B-like RET mutations using probe sets with a FDR <0.05MEN 2A-likeNTRK3*NALCNZC3H12CHMGA2HLA-DRB5PDGFRLCDC14BNNAT*ZNF658HSD17B14
Genes (8): CDC14B, HLA-DRB5, HMGA2, HSD17B14, NALCN, PDGFRL, ZC3H12C, ZNF658
